Source: Rummagene, which extracts columns of genes from supplementary tables. Genes are given as human symbols even where the study used another organism, and not in the table's order.

Genes (999): KCTD21, OAS2, DAO, YPEL4, EIF3G, RRP8, IKZF3, N4BP2L1, SNX20, ZBP1, IFITM1, FAM193A, MBNL1, SLC38A1, HS3ST3B1, SSH1, GYPC, EVI2B, CCSER2, MTA1, MUCL1, PPP1R16B, CEACAM21, GPR135, ESM1, CTSW, LTBP2, CCL4L1, MORN3, TXLNB, MRPL1, ACTR3, RICTOR, KRI1, SPON2, ANKRD13D, CANX, GPR65, P2RY11, STOM, CYP2F1, VAV1, TMSB4X, FGR, ADAM28, STK32C, GIMAP2, EMB, CP, PPIAL4G, SOCS1, OSTF1, CXCR3, ENPP5, SSBP1, KCNQ5, ZNF667, CDK9, IFNW1, CHST2, SLAMF7, MMP25, CHSY3, TMIGD2, ZNF726, VN1R4, KLHL6, C1orf56, CDR2, IFNG, APOBEC3H, RCSD1, TNNT3, ARK2C, BIVM, SFT2D1, SPRY2, RASAL3, SLC16A3, RTL3, COL23A1, ZNF827, ZNF418, ODF2L, CBLB, GZMK, CCL5, CTDP1, ARID5A, SLA2, RPS6KB2, CD79A, XCL2, PHOSPHO1, GFRA4, DOCK2, ZNF880, UBASH3B, KLHDC4, METRNL, IL18RAP, SCYL3, MPG, TAGAP, EBF4, LMF1, LYN, TNFRSF1B, DCTN6, PTPN22, KRT74, SLAMF8, GIMAP1-GIMAP5, ANXA4, NACC1, OR52W1, SLFN12L, RBL2, CSNK1D, GPR148, PGGHG, SPDYC, PTPRC, ARHGAP30, COX6A2, SLC49A3, UCP2, PIM1, CLN5, SPN, ACOT4, PVALEF, LZTFL1, GRAMD2B, RFTN1, CTU2, KLF12, VN1R2, NEDD9, APOBEC3C, TEX22, CARD11, USB1, GRK2, TESC, HIPK1, TESPA1, TXK, PAQR4, IL2, CA10, GPR68, INSRR, NFKBID, ZNF319, ASB2, SYNGR1, CD200R1, ZNF571, ZFP36L2, RCAN3, YTHDC2, ZBTB1, KIF7, SNRNP200, APOH, CTSD, NMUR1, ZNF569, PLCXD2, IL10, AKAP5, IGSF6, CALY, SLFN13, KIR2DS4, APBB1IP, ABR, FCMR, INPP5D, ELP3, CHI3L2, IFNA21, CLEC4C, RIN3, RANBP2, TARP, CD7, CREM, FHL3, ZEB1, ANXA2R, HELZ, A1BG, C1QL3, TRAT1, UBXN11, ADGRG3, ZNF540, CD101, DGKD, TBX21, LCP1, ATP8A1, CLIC3, GPR15, ZNF426, FCRL3, POMT1, GEM, TRIM39, NDUFV1, RBKS, TNFRSF4, LRRC37B, TRDMT1, KLRK1, FAM184B, S1PR4, RASGRP1, MTG1, TNFSF14, ADAMTS10, KIR2DL3, CEBPD, UTP11, VPS37B, TIAM1, PTGDR, ZNF829, SYTL3, DCTD, GIMAP1, SYCP3, DCK, CERS4, ZPBP2, CFLAR, RNF166, TMEM267, ISM1, SPINT4, ZNF671, CMTM3, NCAM1, MROH1, PIK3CD, SLC4A8, XAF1, RASSF1, NLRP6, MMP23B, GPR55, LRRC27, FCGR3A, TRPM2, ZNF683, XPO7, CCDC141, HAUS8, NCR3, BCL11B, TTLL10, TMC6, SYCP2, GOLIM4, SH3BP1, ZNF250, RAB33A, NDUFS5, CEP85L, FADS1, PAXX, SH2D1B, DENND1C, TRPC3, TBC1D10C, TP53I13, AP2A1, RIN1, PLAC8, ACP5, CD3E, FNDC4, CPAP, DTHD1, GML, GALNT1, SNX10, KRT84, CLEC12A, LRRK2, CCL18, LSP1, B4GALT1, NFATC3, GPR34, BEND4, NUP210, KIR2DS5, KLRC4-KLRK1, APOBR, PHYKPL, L1CAM, ZNF529, FAM43A, ADD1, SLC2A1, C20orf203, FHAD1, KIF26B, RBM12, ZNF534, SCUBE1, CHURC1, FMNL1, SMIM3, SLCO4A1, SLC22A15, MGAT3, DBN1, QPRT, GPR25, HOXB2, INSIG1, GLIPR1, LRRN3, PHOSPHO2-KLHL23, ATP10A, ARV1, VMA21, PKD2L2, F2RL2, SLC44A2, GFOD1, ABI3, TSPYL2, EPYC, RBM38, TMEM140, CST11, CCL3, LPCAT1, ZCCHC18, PIK3AP1, ZNF677, CCL3L3, PRKCQ, DHX36, CLP1, DOCK10, CD2, PELO, GABPB1, CDK17, CLEC2B, CFAP54, C7orf33, LRRC34, TNFAIP3, ZNF461, FAM217B, VSTM2L, FCER1G, ISYNA1, TMPRSS11E, ENG, EEIG2, SIX4, MKLN1, KLRB1, BUB1, ZBTB47, TMC8, CNOT6L, BAIAP3, NR4A3, S1PR3, RARB, OR6K6, LRP2, KIR3DL1, PHOSPHO2, SPP2, PREX1, ISG15, FAM9C, KIR2DL4, TK2, TOX, PIK3CG, CCND2, NAB2, ITGAL, CHMP7, SLC16A6, MZB1, IRGM, CALHM1, LIMD1, PDE4A, IL32, CD244, CRTAM, CCL3L1, CD63, DHRS3, BANK1, VRK2, HES4, GIMAP6, SPAG4, MAP9, TAS2R50, RHOQ, AGK, BST2, KIR3DL3, MSL2, FYCO1, ARSG, B3GNT7, NLRP7, CD53, ZFP69B, AREG, PRKX, CPB2, IQSEC1, MAN1C1, SPATA32, ADGRG6, TNFSF8, TRMT2A, PLEKHF1, FES, TSPAN2, CXCR6, ZNF560, TMEM71, TNIP3, STK17B, DRAXIN, CST7, GABARAPL1, BAALC, ABHD17A, PTPN7, PYHIN1, KIR2DL1, ADGRG1, GPR171, SCML4, RIPOR2, C1orf141, C1orf21, YES1, LCK, KRT79, POLR2K, RNF187, GUSB, MPP7, C3AR1, CD160, QTMAN, GHSR, IFITM5, MEX3C, VIM, GIMAP7, ZNF512, LRRC25, CD38, PRMT9, DUSP4, BID, FYB1, CORO7, SLC12A6, IQGAP2, RUNX1, SLC43A3, FYN, CEBPZOS, TMEM91, ZFPM1, AXIN1, CFAP70, ZAP70, ZNF654, ZNF383, ZBTB25, CDK13, IRS2, RNF125, KRABD4, KIR3DL2, MYO9B, ITM2B, RGCC, ITGB7, ST6GALNAC6, HIC1, ZNF660, HDLBP, ABHD15, GZMA, RAX2, CD69, CMTM1, SUSD3, NUCLEOLIN, CYTH4, STAMBPL1, FCGR3B, NTRK1, ZNF626, GRAMD1B, DNAH8, PLN, ZNF239, TPP2, ZBTB2, CSF2, CHST12, LBH, LRRC46, ID2, PROB1, SLC27A3, PSMD13, PPP3CC, KLRC2, FAS, LCP2, PPIAL4C, CCNJL, JAML, PILRB, HCLS1, ANGPTL6, SACM1L, ZBED2, CIMIP2B, GLIPR1L1, DOCK8, ARHGAP45, SCX, SELPLG, ZNF578, FAM120B, SNTB1, TRIB2, PLB1, TRAF3IP3, TRMT1, ZNF141, MIA2, TBC1D3, CLN3, IL10RB, KLRC4, STKLD1, IL10RA, ZNF835, EIF5A2, CD247, TGFB1, SLC7A4, FERMT3, PPP5C, PLEK, PRG2, TRIO, CD200R1L, PCM1, NCKAP1L, CCDC78, CAMK4, EVI2A, SPDYA, KCNA6, SEMA4D, SLC27A2, SPAG8, PIGV, CDK5R1, CD48, FASLG, CBY3, ACTA2, SHC4, ZMYND10, BACH2, ZNF471, SH2D2A, CD3D, PRF1, MICU3, LIM2, ZNF718, CCRL2, CMIP, CEP44, TRIM17, DRD3, CLEC2D, PRCD, GNGT2, CXXC5, SRGN, PTPN2, ANKRD13C, CCR5, IKZF1, FCRL4, CD3G, GIMAP8, TNFRSF18, GAS7, RADIL, USP50, E2F5, SPAG1, CSNK1G2, IRF4, ZFP82, ITGAE, CD300A, SLC25A15, PDE3B, SH2D3C, CHURC1-FNTB, CHST11, C3orf18, MAFF, SARAF, GALNT6, KLHL23, STAT4, IFNL1, XCL1, FSD1, ZNF585B, MYO1F, IL17C, ZNF354C, KRTAP12-2, AOAH, ARAP2, SGMS1, GZMB, SLC71A1, SOST, KRTAP12-3, ETFB, P2RX4, ZNF101, FAM78A, KNCN, ATP8B4, ZNF229, AMIGO3, ATP5MG, IL4R, LDB2, UBASH3A, IKZF2, RAC2, ANKRD44, TTC13, ATPAF1, IFITM3, TIGIT, TENT4B, PTPRCAP, GBP5, KRT83, ZNF549, APOA2, RMI2, STIP1, CNOT2, CATSPER1, LIMD2, NUGGC, CNNM3, MLLT11, KLRC3, CYSLTR2, TTYH1, MATK, PRCP, CNIH3, TENT5A, OR6N1, P2RX5, IL3, HAGHL, KDM2B, ZNF469, APMAP, OTUD4, TLX3, AMZ2, LGALS9C, FCRL6, JADE1, HECTD1, RGS1, GPR82, PIK3R6, EFCAB7, FBXO6, TC2N, GM2A, APOBEC3D, DTX1, PSTPIP1, CCDC57, MAP3K19, NCR2, ICAM5, ITM2A, ZNF157, TOX2, PLCB2, TCIRG1, TMEM156, NLRC3, ATP6V1E2, VCAM1, HACD4, ZIK1, IRF8, ADGRE5, ARHGEF1, RUNX3, OR5K1, PLPP1, ZNF382, ILK, TRAF5, DENND1B, PARP8, COMMD7, ZNF197, ECSCR, MFNG, GATA3, IFFO1, GALC, LRRC63, GRK5, CASS4, CCDC69, CLDN24, BOLA2, ACTG2, JAKMIP2, NCR1, BCKDHA, MAD2L2, TBL1X, MVB12A, CLEC10A, GZMH, ST7L, SLAMF6, LATS2, INPP4A, ZFP28, TIPARP, NDUFS8, SNTB2, CDC37, STN1, NTMT1, CKLF-CMTM1, ZNF570, EMID1, PDE7A, PRSS3, GPR18, IFITM2, CPVL, IL21R, KREMEN2, CORO1A, PPAN, GRAMD1A, GTPBP8, DDX47, SLC2A3, ZNF793, TYROBP, USP35, NMRK1, SSB, LTA, NDUFB6, SYTL2, NAA50, QPCT, SEC14L6, CDKN2A, SRM, BIN2, DNTTIP2, PITPNC1, RHBDF1, PDGFD, KLRF1, FBXO4, IL2RA, ZNF430, PTPRA, MAGEE1, IL2RB, ZNF568, ZNF582, ZBTB16, HENMT1, SURF2, HCST, ZNF154, PAPOLB, FOSL2, CAPZA1, LAYN, NCALD, IFT172, BEST4, MNAT1, ABCD2, ABCA2, CYFIP2, CXorf65, ZEB2, CARD6, ZNF614, ICAM2, RAB3GAP1, TRABD, CLDND2, SLC16A7, LY9, SLFN5, DOCK5, TNF, CCDC50, DOK2, LMTK1, SFMBT2, CDKN1B, TRAF1, GPRIN3, SURF1, DPY19L2, SERPINE2, SUCLG2, CCDC166, SKAP1, OTULIN, DENND2D, ZFP36, PILRA, MAP3K8, ARHGDIB, SULT6B1, PPAN-P2RY11, CLDN22, NFKBIZ, SNURF, ZKSCAN3, GPR88, ARHGAP9, SLC1A4, PNRC1, PSAPL1, S100P, ADCY3, APOLD1, REDIC1, KLRC1, DYNLT1, KLRF2, ZNF701, ATP6V1A, NKG7, JAK3, FAM167B, SLCO3A1, NEMP1, OR7E24, SIDT1, INAVA, RUNX2, LPAR6, SSBP4, PARK7, GFI1, ADRB1, GPR174, MYO1G, TTC14, HSH2D, ST3GAL1, SPATA13, DRICH1, SKI, CDIP1, KIR3DS1, CDH17, PSMA1, LSM10, SIRT3, AVPR2, ASNSD1, HDC, KLRD1, FUCA1, OR6N2, STAM, ADAMTS17, ZNF253, TUBA1A, ADAM8, BTG4, POFUT4, NAP1L4, NOA1, UTS2B, APBB1, CKLF, IL2RG, SAG, LNPEP, SIRPG, LEPROTL1, HOXB1, KCNK5, SOX8, GZMM, MRPL10, PPP1R9A, CCR1, CALCB, ACAP1, PDCD4, KRT81, SASH3, ST8SIA4, HEATR9, NHERF1, PLEKHO1, CIMAP2, TAS2R20, NAP1L5, SLFN12, GNLY, CCL4L2, NFU1, SPRY1, CD52, ITGAX, SURF4, RAB5IF, TSPOAP1, ZNF135, RANBP1, LAT2, ITGA4, FAM124B, CTSC, OSBPL7, JAK1, FBXW8, FNBP1, OTULINL, PLEKHA2, IL12RB2, CD96, CLNK, OPRK1, PRR7, TBC1D3B, SETX, IFITM10, PRR5, LY6E, ITGA1, ZNF853, PEAK3, CSF1, POMC, CCR9, NR1I3
Column: 41588_2026_2755_MOESM6_ESM.xlsx-top1k_proteinCoding_gene-Topic19_Gene

Genes (1000): FTO, SRP9, ZFP91, EAF2, CDKN2D, HNRNPC, ITK, HS2ST1, AAMP, SKP2, HIBADH, AKR1D1, ARF4, ABHD17B, JUN, ATP2B1, UVRAG, NLK, HDLBP, TSLIG3A, EIF4G2, MPC2, MEA1, TFG, DNM2, XRCC3, TCTN3, DNAJB11, NBEAL2, RSU1, HAT1, GORASP2, TOMM40, SAP130, PRADC1, AP1AR, GTF3C5, MXD4, MRPL18, SEC61A2, RAD9B, CENPU, THOP1, CALCOCO1, HOOK2, ARL6IP6, GSK3B, HNRNPK, FBH1, QPCTL, BAP1, MAN1B1, GOLGA2, GZF1, TYW1B, MVK, SUGT1, KBTBD3, PGRMC2, CERS5, HDAC6, LENG1, WDR81, THAP1, NADK2, WDFY2, PARP2, TOP3A, RANGAP1, CCNB1, PNN, PRR14, CREBRF, CYLD, RBFA, PTMA, STX5, ODR4, INTS10, DOLPP1, CNOT1, GPBP1L1, CBLL1, AP3M1, ZNF250, TMED4, CCNT1, RPL41, MAP4, DAB1, SCAF1, FAM185A, KDM4B, TOR1AIP1, PTRHD1, BBIP1, TIPARP, TNRC6B, DMAC2L, HNRNPA3, CEP57, METTL25, B9D1, HLA-DMA, TBP, VAMP1, RRM2B, ADGRV1, LUC7L2, WDR37, GDF9, STIM2, RRP9, THAP5, NRL, SP2, HNRNPA2B1, CATSPERD, SP4, HSPA1B, SPCS3, SRGAP2, ATG3, DDX49, OGG1, PAICS, SLC25A42, NAPA, CNPY3, QRICH1, RBM48, SMCR8, FAM117A, TLE4, ZHX1-C8orf76, USP42, JUND, WARS2, TBC1D17, COX14, E4F1, GRK4, RCL1, THNSL1, MTA2, DRC3, XPO1, POLR2A, HSP90B1, NFE2L1, PNKP, INPP5F, ZSCAN32, DHODH, ARL16, ALDH6A1, TMEM50B, SF3B2, KPNA2, C2orf92, ZBTB18, FER, BRPF1, MIER1, RWDD1, SNRPG, SMARCA2, LCORL, LRP3, ISCA2, SF3B5, RPS3A, RHCE, OMA1, OXSR1, HNRNPU, KATNB1, ALKBH7, FBXW7, GMPS, WWOX, RAP2A, TRIM24, UTP6, PSMA5, ORMDL2, CBX3, DCAF6, CKS1B, KCTD9, RBM23, KHSRP, VCP, LYSMD3, ISOC1, LRIF1, ZNF143, AP3M2, DNAJB9, SGTA, FOLR3, KIF2A, CYP46A1, ABCB8, PPP1R7, MON1B, OTUD6B, MAZ, INTS9, R3HDM1, IK, PPP2CA, DCAF15, WDR89, VMAC, PGAP2, NPC2, CCDC28A, GOLGA5, TBL2, PPP2R1A, SNRPD3, UPF2, ATP7B, G3BP1, STYX, MMAB, PKN2, NDUFA2, SNX17, IGFLR1, CCNT2, POLM, NAIF1, UBE2T, PCSK4, SELENOF, UBTD1, TTC31, MAD2L1BP, IFT27, ETFDH, NDUFA6, MATN1, SYNGAP1, AAMDC, PEX1, PITRM1, GMCL1, C6orf62, CALR, TRMT1L, SSBP2, PIN1, SLAIN2, HINT2, ENOX2, IQCB1, PDP1, MTMR12, DCUN1D4, CHD8, FDXR, U2AF2, OSBP, TMEM59, NPHP3, ITSN1, DCAF1, FAM53C, DHDDS, HSPA9, TYW1, JUNB, ZNF77, DESI2, RPS6KA5, FAM76A, USO1, ENOPH1, CHCHD7, SWI5, UBFD1, ATG2A, DIXDC1, TUBB, IPO11, USP5, AP4B1, SYNCRIP, VMA22, EML6, PPP2R5C, UBXN4, HMGB1, CAMTA1, TMEM80, THRAP3, DUSP28, ANAPC15, CDC27, DHTKD1, KANSL2, DAG1, MDC1, BRD10, ANKHD1-EIF4EBP3, CDS2, SUCO, RNF34, GOLGB1, SHBG, CPEB4, RIMOC1, CDKN3, TRAPPC6A, IQGAP1, SPTLC2, VIRMA, ARID4A, PPP2R5E, PMM1, FLYWCH2, GRPEL1, TECR, ALAD, AFG3L2, DCAF11, NUP98, ARRDC3, ZNF524, PSME1, TMX2, CAPS, DNAJB1, RALY, SETD9, PABPN1, GMFG, SSR3, SPG7, UXT, ATP5F1B, TBC1D10B, RHEBL1, SLC4A7, EARS2, SP1, BBS12, KGD4, C2CD3, KPNB1, ASF1B, GBF1, KAT7, ORC6, SEC16A, INTS3, MSL2, DCPH1, STIP1, SECISBP2, MARK2, PPP2R5B, CACTIN, BTRC, PSMD8, FANCB, NARF, SLC30A5, ARHGAP19, FEM1A, CEP170, PRMT3, RPS5, CAND1, UNC5CL, CRYAB, CARM1, GATAD2B, MBD5, SETX, SMDT1, MYH9, EIF4A1, PGP, GPR137C, HMBOX1, SWT1, ADGRF3, DNAJC16, CTNNBIP1, AMD1, NUBP2, CDK19, PSMG1, CCDC61, MAP3K12, GPANK1, ZNF706, HOMEZ, BRD2, RPP40, EVI5L, CCDC9, SWSAP1, AP2A1, MAF1, HDAC4, UMAD1, LYRM7, SMARCA5, ZFAND4, ANP32E, WBP1, SND1, ELOC, EFCAB11, KRI1, ZNF846, NOL6, VPS26C, PPP1R10, DDX42, HSPA5, AGPAT1, GUCD1, CD68, ZNF367, PWWP2A, DNAJB14, BLM, RSBN1, TCP1, DORIP1, TFB1M, FBXO15, EBAG9, SLC25A25, SARNP, KMT2E, POLD2, PKNOX1, MBOAT7, PACS2, MMS19, ZNF558, ARID4B, SPATA24, DNAJC21, GATAD2A, EIF2A, FBXO5, NOP14, IBA57, PRR14L, TCEANC2, HYCC1, RBX1, TPR, WDR74, FAR1, MIIP, TMEM60, CENPO, EGR1, ATP6V1D, EDEM3, RNF5, ALMS1, RAPGEF6, CETN3, ING2, TSNAXIP1, C1orf159, FIS1, ZNF25, SLC35A5, HNRNPL, G3BP2, ZKSCAN5, GTF2E1, YPEL5, ZFYVE21, ZHX1, P4HB, STAG1, KDM1B, IQUB, FKBP2, KLHDC3, SAMTOR, FOXO3, IFT25, DET1, CCDC142, CDC45, ASXL2, CUL3, SPAG7, MCM7, MTMR14, MTTP, TMEM53, PMEL, SYNGR4, PRMT5, EIF5B, TMEM69, EMD, ITFG2, DBP, HNRNPUL1, SNRPD2, ARMH4, RPN1, CARNMT1, ABHD18, NT5C3A, HNRNPDL, TPMT, TSPAN17, CC2D1B, ATP5MC1, FNIP1, ZNF438, TUBB4B, SEMA4F, YTHDF3, ULK4, RPGRIP1L, PRKCSH, PPP2R5A, LRRC42, BTG1, SLC2A8, ARMC1, CARS2, DHX38, LAMTOR4, HSPA13, MCM3, NHP2, YIF1A, ADK, SF3B6, FUT5, TMEM218, SH3GLB2, RWDD4, BLOC1S3, UQCRQ, BABAM1, EMC9, BPGM, SCAI, SDCCAG8, LONP1, DACT3, TMEM18, INPP5A, DOP1B, ATOX1, CACUL1, HYAL3, ALKBH6, ZC3H4, SERBP1, VPS26A, PHTF2, EPS8L2, FH, C16orf46, RSF1, SRGAP2C, PPRC1, NMT2, UBALD1, DENR, CAB39L, SF1, FBXL19, SAXO6, ZC3H6, NIFK, COPS4, ZBTB37, DGLUCY, TRIM37, SPAST, STT3A, STAP2, CTCF, P3H1, EMC2, DDOST, NPAT, PARP6, KIF20B, ZNF174, PHF1, PARS2, PDCD6, IFRD2, RALBP1, USP1, SERTAD3, LRCH4, PPP3CA, RSPH1, CREB3L2, DCTPP1, HINT1, NCAPD2, GTF2A1, CNNM2, TMEM52, RELB, FMC1, CTDP1, PER1, PRRC2A, RANBP10, PRMT1, CATSPERG, TSKS, ACAP2, TPT1, TXNL4B, MACO1, TXNL4A, APOF, KDM3A, NFKBIB, UVSSA, ZBTB20, TARBP2, INTS4, NR4A2, NASP, ZRANB3, RAB2B, NAA35, CASP9, ING1, MAPK7, MRPS9, TMEM87B, C4orf46, PNPLA8, PSME2, PUF60, BAG1, SAMD4B, ALG11, ESYT1, LTN1, STT3B, SLC37A1, KAT6B, CSNK2B, MOSPD2, TMEM70, NPM1, MPND, ORC4, CEP85, ACTR1B, SERTAD2, SCLY, MRPS18B, MSANTD4, DCLRE1B, STAT2, PSMD2, PTER, GPBP1, STAT3, GCSH, TRAPPC11, POLG, PJA2, ETF1, ACTR1A, ELMOD2, ZNF140, NF2, CEP131, ZC3H10, INTS6, PDIA4, NCBP1, MOSPD3, NKTR, TRAF7, FAM76B, TMTC3, ARRDC1, KMT5A, AP4M1, HMGCR, ING3, ATOSB, CETN2, LIN54, ARMH1, ZBTB4, CHRAC1, LIN52, TMEM8B, ANKHD1, HDGFL2, LNPEP, PCNA, BCL10, TSEN34, SEL1L, ENSA, ZNFX1, FBRS, RHEB, C4orf33, BCKDHB, RNF31, COPE, PAPSS1, RUMY2, RNASEH1, THAP9, SLC25A28, PAIP2B, SFR1, FBXO48, C8orf44-SGK3, XPR1, MTMR4, USPL1, TIMM21, LEPROT, SIN3A, SUFU, HAUS3, HINFP, NAA80, YJU2, CUTA, MRPS30, ZNF473, TSTD2, SNAPC2, ZNF48, ASCC2, MYL11, SEH1L, STARD9, CNOT3, LIN37, ZCWPW1, SIRT2, DDIT3, TOM1L2, FNBP4, ZBTB35, PPM1B, SLC33A1, KLF10, NFATC2IP, PHF13, DCAF17, IDI1, POT1, TPGS1, TMEM222, CXXC1, GSTZ1, WDR19, BRMS1L, PASK, GTPBP1, RFX1, C10orf143, NUDCD2, ACTL6A, TSN, TCTA, PPP1R3E, RAB3A, SAE1, BARD1, TMEM14B, ARL13B, FLYWCH1, HTT, PPAT, RABL3, EIF4B, PPP1R12B, DIMT1, ZBTB5, PHF12, ZNF436, HBP1, SEC31A, HSPA8, C1orf174, APLF, CCT7, POMT2, SETDB2, ZNF862, DUSP23, CDC73, UBP1, RBM4, ZNF7, C1orf50, NOLC1, TXNDC16, ELL, NDUFA11, TBCCD1, RHOA, SACM1L, MBD6, FXR2, CAPRIN2, UFD1, VRK3, SETD3, PABPC1, BMAL1, RNF20, WIPI1, GUK1, ZNF527, BCLAF1, NGDN, COQ10B, SAR1A, EEF2KMT, PRPF40A, PGBD2, MAP2K3, TUBG1, COX18, MGRN1, EIF2B4, VCPIP1, CREB1, AGFG2, PDCD10, RPIA, CDCA3, TXNDC9, NFYA, C9orf85, PICALM, AKT1S1, HMGCS1, HAVCR2, KDM4A, RMI1, MEPCE, LMBRD2, E2F3, ERCC4, FAM228B, NOL11, CARD19, P4HA1, ATM, FOXN2, ATAD2, GOLGA7, HMGB2, MAML1, MTOR, CATSPERE, SCLT1, ATF2, INAFM1, SLC25A32, NFKB2, POLR2I, BRD3OS, MSMO1, ANKRD16, CRYZL1, DEPDC5, PARP3, RBM15, CACYBP, PSENEN, ZNF384, ANAPC5, DDA1, BCAS3, CIC, PRR11, DNAJC27, POLN, MAP3K3, TOX4, INO80B, VPS35, MRPL51, RAB4B, AK7, HIP1, SLC25A41, CDCA2, HSPE1, CCNK, LEPR, USF3, CHMP5, CCDC191, SETD5, ELK1, CEP290, RRAS, HSD11B1L, SPTY2D1, HMMR, ZNF160, METAP1, SLC25A36, KMT5C, EIF2S1, GPSM3, MLEC, TFE3, SERPINI1, HEXIM1, UBE4B, ERG28, RMND1, LY6G5B, DPH3, PHF23, SAP30, NFXL1, ENY2, KIFC1, PIP4P1, ZNF584, ZNF687, SKA2, ZNF672, TRMT10A, OLA1, CKS2, PLAG1, TOB2, PHF7, ANKRD10, SBDS, NCAPG2, ZFTRAF1, VPS29, GGPS1, FLAD1, CLCN6, MED19, RELL1, IMP4, ZNF837, DUSP10, PPME1, OS9, CCDC59, ZSWIM6, PPP1R11, XRCC4, SPMIP11, RAB8A, CSE1L, HSPE1-MOB4, CNGA4, SHOC2, MNT, BSDC1, U2AF1L4, REEP6, BCL2L2-PABPN1, STRN, NSDHL, EIF1, CLYBL, PNKD, ARL6IP1, RAB5B, SHC1, TMEM143, TCERG1, CCT2, TDRKH, GINS4, SLC19A2, ZNRF2
Column: 41588_2026_2755_MOESM6_ESM.xlsx-top1k_proteinCoding_gene-Topic20_Gene

Genes (999): ANO7, AZU1, PLIN4, IGLL5, NXPH3, MTFR1L, FXYD6-FXYD2, HOXC12, POLM, NEFH, SAP25, CRB2, LLGL1, PNMA8B, FCER2, IGFN1, ACKR1, DEFA5, DCANP1, ASPRV1, INS-IGF2, ADRM1, IBA57, ADAMTSL2, MYH7, FGF17, NT5DC2, SLC6A18, ANGPT4, PRR23E, SYNPO, CHRND, CLCNKB, FAM180B, NTN3, SFTPB, NES, SSC5D, LCN2, LRRC32, SLC6A2, APOC3, TBC1D17, PRSS21, ZNF512B, MPG, ARC, KRTAP5-6, TNFRSF8, C1QTNF5, SLFNL1, PDGFRB, ASPDH, SCX, SEBOX, NOTCH3, NRIP2, TNFRSF13C, RIIAD1, S1PR5, GRIFIN, PTRH1, TMEM235, SPMIP1, NPDC1, GPR20, BGLAP, PTP4A3, POLD1, ZDHHC12, S100A3, RNF224, UCN, SIGLEC8, FXYD6, KRT16, DUSP7, ANGPTL8, HPN, TREM2, CHGA, MRGPRE, MEAK7, RHBDL1, JMJD4, TVP23A, NGB, MAP2K7, PGAM2, MRPS34, COL1A1, PRDM16, EGFL8, MYBPC2, ARHGEF19, ZNF593, MUC20, PLEKHG4B, CLCNKA, RRAD, ARHGEF18, GCGR, NPB, MXD4, MYADML2, EXTL1, ATG9B, DPEP3, DGKZ, LZTFL1, DRC11L, DBN1, NBPF1, MIB2, CD248, DOK7, FOXF2, GARIN5B, EML1, STPG3, VWF, TEPSIN, JAG2, CIMAP1A, OTUB2, ELN, PGGHG, AVPR2, APC2, EMILIN3, FOXF1, THPO, TSPAN1, PGF, CCDC154, PANX2, TREML1, CLPSL1, CD207, VWA1, TUBA3C, ACTG1, SLC2A5, KRT72, APOA1, HSPB7, PCSK4, NTSR1, CCER2, SOX8, MTA1, TSPEAR, ATP4B, ITIH3, C6orf15, IL11, PLD4, TGM1, LRRC26, SLC28A1, STAR, CACNA2D2, RGL4, CEL, ZNF683, LMF1, FCN2, NXPH4, GAMT, PRAMEF9, CIB4, MYO18A, THTPA, RUFY4, FOXJ1, ASB10, SRL, WFIKKN1, TMEM119, NFAM1, PTH1R, ACAP3, MDFI, TMEM82, TRMT61A, OR6B3, MTFP1, FGFRL1, EPHA8, ENG, KRT2, MYRF, ADAMTS14, SLC22A7, PGC, ATP2B3, INSRR, FBRSL1, SCARF2, GPRIN1, EPHB1, SPEG, APOA4, STUB1, WDR97, SLC25A34, KLHDC8B, PRAM1, ARHGDIG, PTH2, CARNS1, RNF123, ADAMTS2, JMJD7, FBN3, MYT1, TCF3, KRT5, SDC3, EFS, NCR2, SCNN1D, PPIF, PDIA2, EME2, CD22, ESPNL, TMEM89, BGN, DIRAS1, FAIM2, PDE2A, PRF1, B4GALNT4, SYT12, KCNK3, NAT14, DNAJB8, SLC12A3, IL18BP, USP19, GRIK5, SLC38A8, FREY1, HPD, CENPX, UNC5A, CELA2B, SNCG, LY6E, CACNA2D4, SNX9, CCDC188, INS, PRAMEF5, ANKRD65, ADAM33, SHANK1, THOC3, TMPRSS6, TRPV3, LILRB2, RUNX3, RANBP1, GET4, NTF4, ZMYND10, CDH5, PTGER1, LAT, RSPO1, ATP8B3, NPRL2, CTRB1, SLC26A9, CEP72, SGCA, JRK, CHTF18, EGFL7, CCT3, PRR22, CAPN11, FLNC, KRT81, DAB2IP, FUT7, ABCA2, SCUBE1, RXRA, SMIM5, EFNA2, FFAR1, PEPD, GPR162, UQCC5, ADORA2A, KRT73, LAMC3, PRAMEF18, PRSS33, NPPA, KRTAP10-2, MATN1, STRA6, APBA2, HIPK4, DDB1, MYOZ3, C17orf107, SHISA8, AJAP1, TMEM239, AKT1S1, LCN6, TRMT2A, KBTBD13, CRLF1, NAPRT, HBA2, PRG3, OTOP3, GALNT9, MAPK15, NEU4, KIF26A, TNFRSF6B, HAMP, GP9, MUC4, RAX2, TSPAN31, RTP5, ATP6V1B1, NPBWR2, THEM5, TULP1, TNFAIP2, WDR90, BAIAP2, MAFA, CABP7, ATP2A1, MOB2, VSTM2B, WDR86, ALLC, LEMD1, INMT, PINLYP, PTPRS, LSMEM2, SCGB1C1, GPC2, FOXI2, PIGQ, TOP1MT, AIF1L, LRRC15, KRT7, TMEM59L, SHANK3, MPO, IGFL1, CABP2, CERCAM, PILRB, CTRB2, C1QC, CHRD, FNDC10, C10orf62, CBARP, NDUFS2, AXL, GFAP, NPLOC4, CETP, SPATC1, PDCD2L, MSANTD1, PLA2G2C, OXER1, SFXN5, GATD1, KCNK17, MAB21L4, SORCS2, MCOLN1, MYO15A, CARD9, ECSCR, NKX6-3, CACNA1A, OPLAH, ITGAE, RNF223, THY1, STAG3, CYP21A2, ARHGAP23, AEBP1, GPR17, PHOX2A, GNAT1, SPON2, MROH6, TMEM210, CRYBG2, MUSTN1, TH, TCF7, HEATR9, FNDC11, ARL6IP4, CD7, FAAP20, SHISAL1, ADAD2, PLPPR3, CACNA1H, COL20A1, ASGR2, SERPINA9, TGFBR3L, COL9A3, LYPD2, PITX1, SEMA3F, KCNK16, HEYL, GPRIN2, GDF1, SNORC, KCNK4, GLP1R, MYBPH, IL17B, POU2F3, CYB561D2, MEIS3, CD300C, S100A8, KRT74, ANGPTL7, KLK11, LENEP, SLC41A1, PARP10, FAM163B, PDE6B, ADAM11, CD79B, ERFE, TMEM278, COL8A2, C20orf141, FAM222A, TEKTIP1, LRG1, ADGRG3, HTRA1, MLN, LFNG, STK11, EPPK1, AIRE, MEF2B, SPMIP8, LTF, SLC38A3, DUS1L, PFKFB4, PLEKHN1, PLA2G4D, MMEL1, EFEMP2, ACSM3, SARDH, LGI3, IQSEC1, BIRC7, KRT4, PLXNA1, ADM2, PRODH2, CCDC27, ARL5C, SIPA1, DRD4, DGAT1, SLC8A2, GH1, HSPA12B, KRT79, TGM2, COL5A1, CAMKV, QRFP, TMEM190, REEP6, PVALEF, CDH16, TMEM52, MRGPRD, FBXL16, PLIN5, ZNF831, KCNG2, QSOX2, SOX10, EXOC3L2, TIFAB, ATP6V1F, KRT75, TMEM129, EXOC3L4, CA6, CYP2D7, METRN, ZDHHC11, SIGLEC7, SP6, MAG, SMARCD3, NRXN2, AGPAT2, FES, GRIN1, SLC25A47, USH1G, SBNO2, GBX1, PDLIM2, COX6B2, SUSD2, TNS1, ZAP70, SLC34A1, NUDT14, GPIHBP1, CLEC4M, MAPK12, SHARPIN, UCN2, CSDC2, CES4A, MMD2, CD34, P2RX1, DNASE1L2, GNG13, GMPPB, HNRNPCL4, GRAP, NANOS2, SLC6A17, ALPP, MYH6, GJB5, PHYHIP, DVL1, SCRIB, KCNJ18, S100A4, TNFRSF4, LCAT, CYP4F8, SPEM1, PRKAG3, HIGD1B, CST6, CLEC4F, GPER1, MUC5AC, MICALL2, SEZ6, RAC3, PLA2G4B, NSMF, HAGHL, GFRA4, TEX22, C2CD4C, KRT71, HDAC10, CNGB1, IGSF21, RSPH6A, LRRC71, ZNF469, IL27, IGFALS, GRK1, TMEM204, TCL1A, CIB3, MYOM3, LCN8, CDCP2, MUC16, FASN, ALDH4A1, DNLZ, IP6K3, LSP1, HBA1, F2RL3, SIGIRR, FAM131C, CYP1A2, PADI1, NPC1L1, STAB1, ACTA1, MAP4K2, GNLY, SLC4A1, LCN10, DIPK1B, LCNL1, PCARE, SCGB1A1, PLVAP, SACK1H, SPDYE2, RNF39, RGS11, PAEP, CHRNG, TPCN2, CSF2, TMEM121, CEBPE, CIMIP2A, LRRC55, SMTNL1, L1CAM, SLC22A31, EPX, DLK1, PCGF3, CRHR2, FBLN1, PI4K2A, ABHD14A, CLDN5, MMP19, GZMB, SLC26A1, AMIGO3, OSBPL2, TMPRSS13, EFNB3, PERM1, IL17C, PPP1R1A, ONECUT3, TMEM184A, KRTAP10-1, NYAP1, RHBDF1, SPDEF, AQP6, GRIP2, SLC39A3, PRR35, ISYNA1, SRMS, CYSRT1, TNNT2, BTNL9, LRTM2, CCL22, SLC6A19, BOK, F13A1, LY6D, SEMA7A, HTRA3, SBK2, NELFB, AMH, FSCN2, C11orf21, TNFRSF14, LRRC3, GPSM1, LHX3, LMTK1, ISLR, CRIP2, ASIC4, CA5A, AQP2, RHBG, LMNTD2, TAC3, NACAD, APCDD1L, STAT6, GPR62, ENHO, CTSD, METTL26, FGF11, PTGIR, MASP2, INTS11, DMTN, PLCH2, BPIFB3, NKPD1, ARFGAP3, IGLL1, PAM16, AGRN, TAS1R2, S100A9, WSCD1, CCDC24, WFIKKN2, MATK, CCDC197, LRRC4B, SACK1C, PLA2G2F, NHLRC4, GRIN3B, TBC1D24, GRINA, TPSD1, SSTR5, NEUROG3, GNPTG, VENTX, IFITM10, MRGPRG, SYT7, PPY, SPACDR, DBH, PUSL1, RUNDC3A, CILP, CHAC1, HOGA1, SPATS1, AHNAK2, SH3BP2, CNIH2, CPTP, TP53AIP1, RIN1, JMJD7-PLA2G4B, RASL12, KCNH3, IL13, ASTL, PEAR1, PNKP, TMED1, GJC2, PVALB, LDB3, SLC39A4, KRT17, TNNI2, SIGLEC1, AHDC1, MFAP2, TAS1R3, FCN1, MGAT3, HS3ST6, CBFA2T3, KCNJ14, NME3, RPS6KA4, LILRB5, LCN9, CACNA1S, TREX2, SEMA6B, RASL10A, PPP2R2C, TLR9, DLGAP4, BAIAP3, IL25, CCL24, FAM110D, KIF1A, VPREB1, SLC16A8, LYNX1, TMEM40, CCDC166, FLRT1, PDCD1, PROK1, USE1, KRT85, PLCB3, NOS3, TNFRSF18, TBXA2R, DERL3, POR, RBBP8NL, SBK3, HCAR1, NKD2, HCRTR1, TMEM132A, TSPAN32, TSR3, IFNL2, SOX18, ZBTB42, AK1, NUDT16L1, FBLN2, MST1, TNNT3, PYCR1, PCOLCE, CPA1, AQP5, C14orf180, OPRD1, HK3, C1QTNF8, OBP2A, RELT, CLEC10A, CXCR5, SLC2A6, AGER, ADRA2B, GRIK3, PLXND1, CA7, SPTBN5, TRPV4, CALML6, DEFA4, RAB40C, CCDC187, IL11RA, JMJD8, LIMS2, ZNF574, ABCB9, ACR, NMUR1, PTOV1, CAMKK1, FGF4, KRT83, RECQL4, COL7A1, PRAMEF8, CCL17, CERS1, MUC2, RNF112, SLURP1, MCRIP2, RASGEF1A, CHRNA4, MUC5B, BPIFB6, CAMK2B, TACC3, MEOX1, LINGO4, SLC32A1, CYP2W1, PRTN3, SRPK3, TTC7B, SLC34A3, CYBA, NUP188, PABPN1L, ZP1, RHOT2, CHADL, RPL36, CIMIP4, PTGDS, NHERF2, CDH15, SEMA3G, RETN, RAB3IL1, ASIC3, DNAJC14, WDR38, HHATL, F7, CSF1R, LRRC14, GFPT2, GAST, ELFN2, RBFOX3, TMEM101, RASSF7, SCN4A, CPLX1, KLHL30, RHO, DTX1, ELFN1, LRFN4, TCAP, PKP3, MYL10, LAMA5, LY6H, TCEA2, KCNA5, GFY, CRYGN, NAT16, PGLYRP1, PLXNB3, CLEC4G, ALPI, CAMK2A, WDR24, TRPM5, C1QA, LILRA4, OPN4, MYMK, CSHL1, SFTPC, IL3, F10, PPP1CA, KNCN, VASN, KCNH2, CLPS, CACNG8, MSLN, KRT80, CD209, FCN3, C1QB, PAX4, CEACAM4, RPUSD1, SLC4A3, ECEL1, POLR2J, SFRP5, SARM1, KRT35, GPR37L1, HELZ2, CEP295NL, ADM5, MUC6, SPSB3, ITGAD, NDUFAF8, MXRA8, CCDC78, SLC9A3, SYCN, COLEC11, MYBPC3, PRSS56, PI16, CHD5, GRIK4, IL17REL, ITIH4, IQCF3, NOL4L, CHST3, ARMS2, NCCRP1, HAUS7, ZNF385A, TFF1, ATP1A2, KCNJ12, MIOX, DMBX1, PRX, OTOP2, TSSC4, EEF1A2, SNED1
Column: 41588_2026_2755_MOESM6_ESM.xlsx-top1k_proteinCoding_gene-Topic21_Gene

Paper: PMC13649587 (part 7 of 16)
